Paper: PMC4391164
Source: Rummagene, which extracts columns of genes from supplementary tables. Genes are given as human symbols even where the study used another organism, and not in the table's order.

Column: 12885_2015_1217_MOESM1_ESM.docx-0-Protein
Genes (12): S100P S100A2 S100A4 S100A12 S100A6 S100A14 S100A11 S100A3 S100A7 S100A10 S100B S100A13
